Paper: PMC10318289
Source: Rummagene, which extracts columns of genes from supplementary tables. Genes are given as human symbols even where the study used another organism, and not in the table's order.

Column: JCTH-11-877-s002.docx-0-Supplementary_Table2_Univariate_Cox_analysis_of_ARSN_in_training_cohort
Caption: Univariate Cox regression analysis of 38 ARS genes was conducted in the training cohort (**Supplementary Table 2**)  Univariate Cox analysis of ARSN in training cohort  Click here for additional data file
Genes (38): YARS2, IARS1, FARSA, AARS2, PARS2, YARS1, NARS2, NARS1, AIMP2, EPRS1, DARS1, WARS2, IARS2, VARS2, GARS1, AIMP1, HARS1, TARS3, SARS2, RARS2, RARS1, TARS2, AARS1, LARS1, FARSB, MARS2, DARS2, QARS1, EARS2, HARS2, VARS1, EEF1E1, TARS1, WARS1, CARS2, FARS2, MARS1, CARS1
